Gene lists read by software from the paper's tables and supplementary files (Rummagene). Names were converted to human gene symbols, whatever the organism studied; row order is not kept.

Genes (11): ZEB2 SOS1 RAF1 CDK13 GATA4 PTPN11 CHD7 NOTCH1 NF1 RIT1 MRAS
Column: v1.xml-Table_2-Gene

Paper: PMC9388589
